Paper: PMC10540565 (part 2 of 3)
Gene lists read by software from the paper's tables and supplementary files (Rummagene). Names were converted to human gene symbols, whatever the organism studied; row order is not kept.

Column: NIHMS1928233-supplement-5.xlsx-S3A_IVT_Mut_Stats-Gene
Caption: analysis, in addition to filtering by raw read counts and changes in mRNA half-life (**Table S4**)
Genes (1916): CA8, ADCY6, LDLRAD4, ENTPD7, IL17REL, MMP25, ANTXR2, IFNAR1, SCARB1, MEGF6, SH3BP5L, ITPK1, ZNF264, CAPZB, SLC6A4, AGPAT4, KPNA5, ABHD2, TIFAB, CDKN1A, PTPN18, SOX11, SLC38A10, RPS6KA5, RAG1, HDAC2, ACVR1C, P2RY2, DONSON, ZNF577, AIF1L, NAA50, KIAA1549L, CEP78, ADA2, FBXL16, UBXN10, AP4S1, ARHGAP31, NMNAT2, RGS21, MARK1, GRIK3, ARMC8, ZNF248, BBX, CD84, ADAMTS5, TGFBRAP1, ESR1, GDAP1, C2orf68, ZNF605, TRAM2, RPS6KB1, ZNF268, FNIP2, RAP1GDS1, CASQ2, TSNARE1, PRDM2, HGH1, AJAP1, ZNF431, SPATA13, HYCC2, ST3GAL6, CEP104, SEMA6A, SDC3, DNAJB4, SHISAL1, CSMD3, CNTNAP2, D2HGDH, COL13A1, SLITRK1, CNST, ZNF385D, RNF185, GDNF, TMTC3, BRWD1, CCDC141, ADAM11, CD8A, ETS1, TACR1, FCGR3A, UCK1, WTIP, SPN, IKZF1, CEMIP2, SERTM1, LCLAT1, SAMD5, ADAM22, THSD7A, ILF3, SMPD3, EPHA6, HNF4G, FOXP2, SNTB2, BCL7A, EIF4E, BEND6, AMZ1, RPS23, TLCD2, PEX5L, NSD1, SFRP1, CRY2, FOXA1, NLN, CCND1, TMEM178B, GVQW3, SLITRK2, NDST3, UBE2G2, BOK, DFFA, TSLP, YWHAG, REEP3, DNAJC18, NCOA3, CACNA2D1, POP4, PPM1F, NR4A3, HES2, CCL28, TNS1, INHBB, HAPLN1, RER1, GTPBP10, ELMO1, FAM124A, ETNK1, ERO1A, FGF12, NFIC, FAM171B, ANKRD52, EIF4A2, SYNJ2BP, CELF5, KIF21B, EXOC5, ZNF141, KDM7A, CCDC71L, NFAT5, PBX1, PILRA, SOX4, CNTRL, TMEM185B, OSTM1, KCNK3, KCNJ12, TDG, PLD5, BCL11B, AP5M1, TET1, KNDC1, TMEM140, CAMK2B, ZNF527, SLC26A2, RAB3GAP2, ZHX2, RNF2, FOSL2, BAG1, RSPO1, SIGLEC8, JCAD, FBXO42, S100A7A, MGAT4A, GRIA1, PGBD5, SCRN1, IFI44L, ANKRD54, IRX2, TAOK1, PRKACB, SYNPO, MAML3, PCYOX1, PLEKHA8, SLC22A23, ZWILCH, ANKRD36C, ATXN1, PATZ1, SLC25A5, CDH2, PI15, CEP68, SORT1, MKNK2, CSRNP3, DDHD1, PRMT2, LPAR3, PTBP3, CNTNAP5, CRIPTO, CADPS, ZNF652, CCDC85C, NTRK2, LRPPRC, ST8SIA2, TIAL1, GALNT5, NT5DC3, DESI2, CYB561A3, MTF1, DPP6, ANKRD44, CPD, TOM1L2, PCDH17, CNR1, PDE1B, KSR2, TNPO1, ZNF587, MDM2, ZNF534, FIBIN, NTRK3, CNTN5, SMU1, FREM2, EPB41L4B, LYPD3, NUGGC, PRKAA2, VPS39, CLU, CKMT1A, PRND, TAF10, LPGAT1, ASH1L, MON1B, DDA1, ZNF519, LEP, ZNF780B, PUS1, MYD88, KCTD7, GNB5, ALG10B, RAB22A, DNAJB12, PPP1R12B, POU2F1, NFIX, CPM, LGI2, PSAPL1, SLCO1A2, SERINC5, PTGR3, PDIA4, NALF1, BAZ1B, TSPYL4, FGF14, SPRED1, CYLD, PVR, PIANP, PLCL1, PML, SELL, VAX1, SLC7A2, ADO, WDFY2, PECAM1, GPAM, CPNE2, TSPAN5, NCBP3, SLC12A4, DSC3, MYO1H, TUB, COL11A1, ERG, TLN2, TMTC2, LINGO2, PTGDR, RBM33, TTL, NXPH3, GINS1, ZNF738, ZFP41, HIF3A, EYS, CDK6, C9orf78, HHIP, JDP2, MRRF, ZNF544, TIA1, FNIP1, PKNOX1, UBE2D1, CTDSP2, LRRC28, EIF5A, FZD3, NETO1, ZBTB5, WNT9B, KLHDC1, SPCS3, TRIM56, GMPS, CAPN5, SLC35E3, GGCX, PNMA5, GPER1, HSBP1, CEP57L1, EFNA5, PDZRN4, CASZ1, PRKCB, ZC4H2, AGAP1, ZNF254, SEMA5B, CCBE1, ZNF398, WDR36, IL4R, CHMP4C, EVPLL, SLC35A5, MS4A1, ABO, ZBTB35, ZNF423, TMEM98, TTC7B, CARD6, ATF6, FZD4, CCDC174, TRERF1, UNC5D, PEAR1, STRBP, PPM1A, GALNT6, OPA3, PGRMC2, TRABD2B, CLCN3, CYP4F11, HHIPL1, GRIA4, QKI, FCRLA, RYBP, DTNA, HYKK, MPHOSPH9, EIF4E3, GNAL, RNF212, COL20A1, LTBP2, ZNF680, COX6B2, ZNF81, RCC1, RSPH3, SV2B, PADI1, CCSAP, STON2, CBL, ABCC9, LOXL4, TBC1D24, THAP2, MAPK8IP2, ERAP1, ZDHHC3, APLP1, SCML4, C11orf21, CCSER1, SPAST, CTC1, ATP10B, FER, SHROOM1, SBK1, ZDHHC6, TOX, TRPS1, MFAP3, CNPPD1, MON2, TRIB1, TMPO, PIP5K1C, TTBK2, EIF1AD, EBF1, NOTCH2NLA, TRDN, C1QTNF8, CHODL, NUCLEOLIN, APH1B, FECH, ABCB8, CDIP1, OTULIN, DNAJB6, KCNA2, PID1, TMEM74, PLXNB2, CDK1, TOX4, B3GALT5, TMEM201, PLEKHO2, PPARGC1A, SPATA31D4, METTL8, TIMP3, ONECUT2, PSME3IP1, GLI2, NKX3-1, AKR1D1, CUX1, HAS2, PIGS, HRH4, SNX30, CSNK1G2, SLC4A2, SREK1IP1, SETX, CMKLR1, RTN4IP1, VPS53, ANKRD33B, RNF150, SEC14L1, SIRT5, PTPN3, AP1G1, ZFR2, SRGAP2, HECW1, TRIM22, ANKLE2, GTF2H5, SHE, SH3PXD2A, KLHL3, ANKS6, SDHAF1, PANK1, CASP14, NRP2, ZNF445, PKHD1L1, CYP4F3, AK4, GATA2, ATG2B, TMEM51, C3orf70, MBLAC2, BCL2, PIP5K1A, ZNF827, CFAP418, CAPZA2, AR, FYTTD1, BMF, LRRK1, UCP3, KIDINS220, TOLLIP, CPT1A, TAPT1, ITGA1, PRRC2B, PARVA, SLC5A1, DIPK2A, BMP5, SLC39A9, LSM8, GABRG1, SNX20, SCLT1, SEC63, NFE2L3, GDA, NWD2, FAM227A, RASGRF2, ZNF658, SPIB, CREBRF, CPNE3, FOXP1, RO60, IGF1, SEC14L5, IL1RAP, BRD4, TIMCC, GRIN2B, RUNX1, MDM4, ZSCAN23, VPS18, KIF3A, SPOCK2, RAB30, KCNC2, NFYB, CD109, STEAP4, VPS41, CHIC1, METAP1D, TMEM269, BTN3A2, PPHLN1, C8orf34, NKAIN2, PLEKHA6, DDX17, SH2B1, DDI2, RAPGEF1, CADM1, CRPPA, CMTM4, RAB6B, C1QTNF7, SLC24A4, RNGTT, HPSE, CEP15, USP31, E2F8, ARL10, ZNF778, FCRL2, SDK2, BTBD9, MRPS33, TMEM267, PRCD, ATXN7L3B, PJA2, PTAR1, GGACT, NUP205, RSPO2, DHX33, MAP2K6, MOB3A, KIRREL1, POU2F2, PRLR, PTPN2, GABRP, PDK3, CCDC57, UTP25, C8orf82, KIAA1549, TWF1, ATP11A, TRAFD1, UBE2W, EEIG1, NOVA1, SYT2, SRGAP1, DELE1, LHFPL5, TBX3, FAM163A, NMUR1, SSH1, GIPC2, ACTR3, MTUS2, TGFBR1, NCOR1, CDH7, GPR12, PHF21A, SGTB, AQP3, GNE, ANKRD23, FOXN2, PLAG1, CDC5L, ADM2, OSBPL6, RAB11FIP1, TMEM215, TENT4B, SEMA3A, L1TD1, NDUFA11, PTCD3, ADAMTS2, PLEKHM3, MSI2, NEDD4L, SCN4B, YWHAZ, EDF1, MYADM, SPSB1, OPCML, ABHD18, KLK15, IKZF2, CD209, PLD1, PGM3, DPYSL5, PCDH7, GCNT1, FAM149B1, GNB4, NECAB1, PHLDA1, RAPGEF3, FGF13, ACTMAP, ELN, ELF5, TCF4, GPR107, KCTD17, STN1, HMGCS1, TMCO1, SORBS2, ITPRIPL2, VGLL3, ERGIC2, KCNK15, MLLT6, TPPP, TNFRSF21, LMO4, KCNV1, TTC9, MED22, ZBTB39, CFAP91, ARHGAP23, BNC2, KBTBD11, FOXN3, OTUD7B, DPF3, SYT1, C11orf87, INF2, FST, C10orf67, CNKSR2, SLITRK4, SVIP, LRCH3, NSL1, NAALADL2, MKLN1, ZBTB46, SLC30A7, ARIH1, RIMS3, HEG1, TRAF3, MYRF, BTBD3, CACNA1C, SLC5A3, SWAP70, MLEC, PHTF2, ZFP62, ZBTB20, DSEL, ZNF536, CTSB, VASH1, NSD2, SLC19A3, GUCD1, IL2RA, RIPOR2, EFR3B, KCTD10, BDKRB2, PCDH9, MYO5A, NLGN1, USB1, TLR4, MGRN1, NUDT4, TENM1, ZIC2, EDIL3, SLC9A8, ADCYAP1R1, PPP4R2, ZNF25, CBX5, FNBP1, DCN, KPNA4, ARHGAP42, CLEC18A, MAPK6, ABL2, DYRK1A, CSNK1G1, KIAA1143, SHB, PIAS2, SMAD3, TRIM25, ASXL3, GPATCH2, TRIM9, FAM216B, FOXK1, IQGAP3, CNNM3, ACTN2, ZBTB7A, MMP15, LHX9, BBS1, CIT, FBXL18, MTMR9, ADGRF1, TCF7, ZFP14, GOLGA8J, STK35, FLRT2, CHRNA6, PRKAA1, ULK3, SMLR1, NHLRC2, EPAS1, MAPK9, ZNF850, ZNF737, SLC2A3, NEURL1B, CD93, POU3F2, TFCP2L1, FNBP1L, A4GALT, ZNF99, ZNF727, ERICH3, SPTBN4, PYGO2, SLC37A1, C4orf54, HP1BP3, NOL9, HS3ST3B1, ECE1, EGFR, ASXL2, ZNF287, ZNF37A, LMLN, SLC2A4, FAAP20, GLP1R, SYNPO2, CALD1, ADAMTS6, PERP, LLPH, CSK, KYNU, UGT3A1, TF, BRINP2, FADS1, C2orf72, VKORC1L1, MC2R, ZNF708, CAMK1D, SMARCA5, C6orf132, GSTCD, CTCFL, TEP1, CORO1C, SLC7A14, LSM11, ZBTB37, IGF2BP2, SEMA5A, PCDHA10, LIPG, TNFSF8, KLK2, SETD1B, ATP2A2, PRDM16, CDH23, RBMS2, MAP1B, MTSS1, SLC12A5, ARMC7, SRSF1, LDLRAD3, BPNT2, ZNF175, CD47, TNFSF15, CIITA, FOXA2, PANK2, LRP10, ABCG4, NDUFV3, MID1, LZIC, DICER1, SPRY3, FCGR2A, FAM181B, MEI4, FSTL4, DSE, E2F3, RC3H1, CC2D1B, FBXL20, FBXO45, KPNA6, NIPA1, TIMP2, GALNT16, TGFBR3, WNT7A, SLC2A13, ZNF492, IGFBP5, MGAT4C, HIPK3, RAP2B, COL7A1, ADAMTS4, TLK1, CYCS, AGPAT3, BCLAF1, PTGIS, NUFIP2, UBN1, LIN7C, TIMP4, HHLA1, IGSF11, UCK2, C1D, EPM2AIP1, ACVR1B, ATF7IP, PURB, SAMD12, CUL3, RIMS4, FAM199X, ZC3H12A, GREM2, PXDN, BACH2, SYT16, CORO2B, SLC16A6, STX3, CSF1, DCHS2, RASAL2, RAB9B, LATS1, JPT2, RBPMS, PGR, TLR6, USH2A, PLXNA1, TBC1D28, ZBTB41, STS, CREB5, ZDHHC21, HS6ST3, GNAI1, B4GALT6, CREG2, ZMIZ2, FAM168B, GFOD1, SLCO2A1, FRK, DCP2, SLFN11, PSMA4, PGAP1, ABI2, STAU2, PLA2R1, SMAD2, SETD5, CTDP1, TUSC2, RPP30, JARID2, RTKN2, USF3, CTNNA2, VSIG10, PTPRD, ZBTB34, CFAP65, CIMAP3, FAM133A, GPRIN2, ZBTB47, MARCHF2, SAMD4A, ST6GALNAC3, CEP85L, TMEM154, MOB3B, BEND4, RBMS3, PALM2AKAP2, C13orf46, BTBD7, SPIN1, CLXN, CTSC, AMER2, SP3, RTL6, MDFIC, SCAMP4, MICU3, TRIM67, FBXO28, ABCC4, CDH12, PCDHA9, TOR1AIP2, SRARP, CDH8, AGBL5, SLC5A8, ADAM23, CTSS, CYP26A1, ADRB1, CPA3, CBX7, CHST1, PDS5B, RIC3, ANXA13, ABCD2, GABRB2, CYP20A1, ATP13A3, NANP, HOXB13, COBLL1, FRMD6, STIMATE, UNC5C, ZNF614, USP9X, VAPB, NR4A2, BAIAP2, LRRFIP2, GJD3, HOXC13, CDC27, ATMIN, CTSV, ABAT, AGO1, IRAK3, RASSF2, FOXI2, DYNC1LI2, ASAH2B, PLXNA4, EMB, MED13, DPH3, UBR7, LYRM7, BZW1, CTRC, PGCKA1, ITGB8, SRRM4, EPHA5, CHST6, LRRC27, NOTCH3, ADAMTS12, TFAP2B, STRN, LPP, KCNS2, ADGRD1, PRDM11, ST8SIA1, HMGA2, IGF1R, SNX21, ELAVL2, STX7, POLH, C9orf40, HRH2, ASAH2, HILPDA, POGK, SFTPA1, NDUFA10, CYSTM1, OLR1, GFER, GREM1, RPL28, LMBR1, PDXK, ERN1, SCIN, VTA1, MBD2, POLR3K, CELF6, CMTM8, THNSL2, TDRP, PDE3A, SNTG1, SMIM22, SPATA2L, MARCKSL1, NUCKS1, AGO2, XYLT1, LIG4, PRKAR2A, CSNK1A1, ZNF805, RAP1A, ZSCAN22, RNF169, LNPEP, DAAM1, ZNF488, FGB, RBM8A, RAB18, KLF13, PEG10, GNAO1, RARB, SSX5, LRP8, AGFG1, CACNA1I, GFRA2, PCDHA4, DENND3, C14orf132, TMEM106C, KCNMA1, ARSG, FBXO3, MEF2D, DDX31, ISY1, RPS6KA2, SAR1B, MASP1, CHST11, XPR1, FAM53A, CORIN, GABRA2, PMPCB, ALG9, HDAC5, FMNL3, TNRC6B, MIPOL1, EMP2, LRFN5, PLAT, ETS2, MAP2, PLA2G2F, IL7R, AP2B1, GALNT15, SLC1A2, SPATA18, PTPRT, SLC35E1, STXBP5L, ENAH, ASTN2, MCTS1, KLF11, SLC4A4, METTL15, PNMA3, TXN2, HS6ST1, CRISPLD2, MKX, NEGR1, DCAF4L2, GUCY1A1, ZMIZ1, PPP2R5C, SIX4, CALHM5, FRAT1, RPL13, PPP1R16B, NUDT16, PDGFD, TP73, LRRC7, RNF133, DDX54, KNG1, CPEB1, NETO2, GAB1, SLA2, CBX6, ZNF621, DPY19L4, SCN7A, SHC3, ZNF280B, KCNK10, RCN1, GABRE, SGCD, VPS13B, POU2AF1, DCDC2, SESN3, IFT56, NAAA, SLC6A6, SH3RF3, ZNF844, GPR137C, SOAT1, COG5, ARRDC3, GPRC5B, CALHM1, SLC5A12, GALR1, WDR20, IRS1, CEP97, TNFAIP2, MBD4, ZNF208, ZNF507, NIPAL2, PIP4P1, PGM2L1, LRPAP1, RBBP4, LONP2, ZNF813, CACNG7, LAIR1, LAPTM5, ATG4C, GNL3L, DPYSL2, H2BC21, DIPK2B, SKP2, KIAA0040, SRP19, NEDD9, KLHL5, GABRA4, GRIP2, PHKA1, CEP126, CD44, PAICS, RALGAPA2, TIAM1, TBC1D22A, RAB3IP, EIF5AL1, RAX, SFXN5, COG3, FKBP15, MSRB3, AK1, MAPK1IP1L, TTC14, PARD3B, MECP2, GABRB3, MEX3A, DHRS12, DNM3, USP45, NEU3, ADAMTS17, SKA1, HMGCLL1, TRAF1, GPR85, SSBP2, HOXB9, DIRAS1, SPIN3, PDZD8, GPR158, FAM120B, KCNMB1, HAS3, ST3GAL2, B3GAT2, CCDC6, SLC5A5, GRAMD1B, EGR2, NANOG, RAB3B, GJC1, B3GNT6, DCUN1D1, OSBPL8, FKTN, HLF, SLC23A2, RUNX2, STAM, GLI3, GPR146, LIMS1, AKR1C2, SHOC2, VAMP1, ST8SIA4, FYCO1, CLDN3, PON2, ABHD5, DCUN1D5, CCNT2, FCRL4, ARMC10, TESMIN, DLG2, DDX52, ABCC5, HIPK2, ATXN7L1, ARHGAP5, RET, RNF125, GPATCH2L, AFF2, PLPPR4, CCND2, TMEM64, ZNF471, KCNB1, CBLL1, PREX2, RPUSD2, FBXL7, ACO1, TXNL4B, SMARCA2, FXN, PTPRO, COL16A1, LUZP2, RPL27A, DDX6, HEMK1, CA12, LBH, SYT11, TAPBP, B3GNT5, GUCY1A2, LRRC15, CAMTA1, CIRBP, SLC24A2, DLGAP2, PRR11, ATG101, LSAMP, GORAB, FBXO32, TXNL1, USP13, PAX5, NEUROD4, MAP3K2, HPGDS, IL18R1, ACOX1, TMEM132B, ZC3H14, RFX3, YY1, FGD4, MRPL19, FTO, TRIM71, RGMB, NCOR2, EEIG2, KCNQ3, RBM18, ZIC1, CCR6, MXD1, PDE1C, RELCH, NOS1, SELENOI, RRP15, CEP63, THSD4, PDE4A, TSPAN11, FBRSL1, CLDN12, GFRA1, SOD2, GRK3, UVSSA, SFMBT2, CDH6, SLC6A19, CCNB1, SERTAD4, GRIN2A, KCTD20, ATCAY, SH3TC2, ZNF322, TRIP12, VAT1, ANGPT1, NRG1, SORCS1, CHML, DENND1B, PLCXD3, KCNA1, SMOC1, KAT6A, STX6, TULP4, TMEM33, EIF4EBP1, HTR5A, HYCC1, CRISP3, ARFGEF3, METTL22, ARMH4, AKT3, SORBS1, CAB39, PPP2R5E, SRD5A2, ACVR2B, PCDHB4, PSD3, ZDBF2, SNX24, TSPAN9, GOSR1, ZNF365, KCNMB4, ZBED3, ZNF26, SLC6A2, MBP, HS3ST6, OPRM1, ANKH, RAP1GAP2, ZNF451, INTS3, FOXO3, CAMK2A, ZDHHC11, VMA21, PRDM8, ZNF33B, GPR173, OR51E2, TMEM106B, MAN2B2, GRHL2, ST6GAL2, CLIC4, RALGAPB, TIGAR, PMP2, STX11, CLEC16A, EPS15, TMEM18, CDH4, PRTG, PGP, PCSK5, YIPF5, RCN2, HIF1AN, TMEM70, CNOT6, VSTM2A, PCARE, DOK6, RABGAP1L, NKD1, SCN3B, POU6F2, CKAP2L, CLEC14A, FGFRL1, FXR1, RND3, PTEN, MED28, PPP3CB, TRAF6, SKI, DBT, MACROD2, DCLK1, RPL23, TFAM, CHRM3, ZNF512B, SHOX, ZNF814, HNRNPU, RRM2, GLRA3, MAP7, CYP1B1, PPP1R3E, WDR97, TMTC1, ACTR3C, ZNF701, DBNL, GK5, EBF4, ATG13, NFATC1, GATA3, XCR1, IPO8, ZNF704, ZFHX4, FUT9, TTPAL, STK38L, GLIPR1, ATXN7L3, DZIP3, SLC30A8, IPCEF1, AZIN2, RUNX1T1, CHST3, SGIP1, SPATA6L, H6PD, PDLIM5, KLRD1, MS4A7, TRMT9B, SOCS7, ASPH, ST8SIA6, MTHFSD, ATAD1, SLC6A15, GATAD2B, SPIN4, ONECUT1, SLC16A7, DENND5B, YOD1, PDZRN3, LRCH1, FAIM2, AFF3, HDAC3, CMC1, SPECC1, COG6, ATG12, TMED5, RAPGEF6, AP5B1, SMIM12, KCNC1, LCORL, CSMD1, PIK3IP1, MSR1, UBE2J2, NAA30, ITSN2, NAP1L1, CSNK2A1, EZH1, ZDHHC14, MRPL42, CACNA1E, PPM1K, CARF, PCDH15, PXMP4, WASHC1, SEC14L4, NFX1, KCNJ10, HOOK3, CAND1, MIB1, ITGA2, RAB3C, DIDO1, FBXO22, VAPA, SEC62, C1QTNF1, TFDP2, VEPH1, KIF6, IL6ST, CFLAR, ERGIC1, BSN, ATP2B4, HCN1, ZEB2, PARD6B, GPR63, KCNJ16, GBP2, ARHGEF7, RAB8B, NACC2, ANKRD34C, SLFN13, CACNA2D4, GDAP2, ATP2B2, INTS6, BMPER, ZNF33A, CACNG8, SORCS2, MDGA1, ZNF831, KCNN3, ETV6, IQSEC3, NR1H2, C10orf53, LILRB2, VSTM4, STAT5B, KLF7, MTX3, C1orf21, PRKX, ZNF84, TMEM87A, DGKG, SLC6A11, WAC, PURA, CAV2, FCGR2C, JAM2, ZNF667, XKR4, ATP8A2, VCF2, EN2, ADGRG6, PTAFR, MARCKS, ADAMTS18, TENT5A, SYT7, NOTCH2, CCDC150, DNAJC5, SLC10A7, SLC44A1, OPN5, GABBR2, MIDN, MAPK8, GPR180, C2CD2L, ZNF678, ARL5B, AAK1, ASAP1, FMN1, AKR1C1, KCNJ6, NECTIN1, VMAC, SYT14, FGD6, KCND2, SCN8A, POLR3H, DPPA4, PTPN21, TFEC, CFAP68, HDAC4, ZC3H12C, GPC1, XPOT, AKAIN1, SLC35F3, LSS, ITGB4, SRBD1, GAD2, KIF11, VWC2L, CELF3, TMEM109, ZNF516, SLC5A7, COL4A1, LANCL3, VWC2, CXCL12, PRRX1, AHRR, GPD1L, SPATS2L, REPS2, RC3H2, DUSP8, LONRF2, TMEM184A, VSTM2L, CCDC186, RPA1, MMAA, SHISA9, DTWD1, NCAM2, JAZF1, HSPA12A, INHBA, SERPINB8, IYD, FBXO36, SGPP2, HAUS3, FAT3, INPP4B, GRAMD4, HPS3, MMP16, EEF1AKMT2, GAS7, CRTC1, POLR2F, PPP1R37, TMEM135, HELZ, FRAT2, OTULINL, ADCY1, KCNA6, TRIM66, DCC, NCAM1, IKZF3, CADM2, MVB12B, SCAI, ILRUN, ASPA, EPB41L1, MBL2, PDK1, NATD1, CCDC93, SPCS2, SASS6, GRB10, STEAP2, TIMM44, ESR2, WIPF2, SNX1, ABHD17C, PTGER3, PCDH11Y, GATA4, TNFRSF11A, ZNF292, CALN1, CST3, SSPN, CAMK4, RXRA, PHC3, PHF19, ENDOV, GIPC3, WDFY3, OTX2, CD1C, SOX5, SENP7, TRIM62, ACER3, TRUB2, RRAGD, ARHGEF9, LRRC19, FZD1, FAM131B, LFNG, ERCC4, ROR1, ADAM12, CORO2A, KCNQ2, MTURN, THAP1, SELPLG, TRAM1, DBF4, EPHA3, ZNF662, GSR, NHSL3, JOSD1, GPR26, FLT1, TBC1D2B, PLEKHA3, KIAA1958, ZNF493, ZNF562, NDST1, PTPN14, MARK4, KLHL4, ATP9A, SPOCK1, LRRC8C, EYA1, RPL22L1, PYGO1, AP4M1, ZYG11B, C5orf63, PRKG1, CTHRC1, ZDHHC17, GLT1D1, ENPEP, SV2C, JRK, MYNN, FSTL1, TSPAN14, PPP1R15B, LRRTM3, MGAT3, ADH1B, RNF8, SRR, BCAT1, ATRN, BMPR1B, DIO2, DAB1, PCDH18, ELP1, KIAA1328, SLC7A5, PPP3R2, BTAF1, GPRIN3, APOL2, SSTR1, PHF24, TMEM182, DGKE, ST8SIA3, CLN8, ERI1, CLMN, THRA, ABCB5, ERC1, ABR, ASCL1, STOX2, LRP1B, FITM2, CSTF1, KCNJ5, RHEB, GADL1, EIF3M, SLC6A7, GXYLT1, ITSN1, IMPG2, CD96, INSYN2A, C1orf115, SNED1, PREX1, SNAP25, ARID1B

Column: NIHMS1928233-supplement-6.xlsx-Determinants_mutation_function-Gene
Caption: mutations are also found significantly more in areas of high sequence conservation (Figure 4B, **Table S5**)
Genes (1937): ASCL1, SGPP2, GPR173, CTNNA2, ERG, AKR1C2, B3GALT5, TSLP, MDM2, KCNA1, EBF1, KCNB1, FAM171B, PIP5K1A, BRWD1, MARCKSL1, EPB41L1, CACNG8, COL7A1, SPATA31D4, CNOT6, HIPK3, LAPTM5, POU3F2, CIITA, RBM8A, HEMK1, SLC7A14, DPY19L4, GRHL2, DDX54, BDKRB2, ATRN, LIMS1, RPL13, ACVR2B, BNC2, RSPO1, FNIP1, GLI3, GDA, NLN, CHRNA6, CHD8, TAPT1, NWD2, CYSTM1, SELENOI, PRKCB, KIF3A, GAD2, HGH1, EIF5A, JDP2, VAMP1, TSPAN14, TNFSF15, PERP, NR1H2, TIMM44, ATXN7L1, EPAS1, HIPK2, GLIPR1, TRAM1, YWHAZ, CFAP65, CAB39, GRIN2A, GRIK3, USP13, PLXNB2, SMAD3, FOXP2, TRERF1, PLEKHM3, GPR107, RPS6KB1, IFT56, CHML, CPNE3, EPHA6, STRN, TMEM201, ATP2A2, RRP15, NEU3, RPL27A, PRDM2, TLK1, MACROD2, ZNF562, GNAL, CTSV, RHEB, C2orf68, TENT4B, MON1B, GJC1, NOS1, ATXN7L3, AP4M1, LCLAT1, CCR6, SLC16A7, PTAFR, SLC44A1, IL17REL, NAAA, DDX52, PTGR3, GREM2, ZNF488, ZNF81, YWHAG, ADAMTS2, MMP16, WDFY2, MMP14, MYO5A, PURA, EN2, FLT1, CALHM1, SLITRK4, ZNF544, RARB, OSBPL6, ACVR1B, SMOC1, TRIM62, ZBTB35, COL16A1, FBXL7, KCNA2, LATS1, SNED1, ADAM12, SDC3, PCDHA4, SNAP25, GNB4, TTBK2, WIPF2, TRAF1, AGPAT3, TGFBR1, CDKN1A, SOX4, PRRX1, SCN3B, NIPAL2, SIGLEC8, CHIC1, TDRP, SRGAP1, CXCL12, ZDHHC6, ELP1, SERPINB8, FGF14, NKD1, AJAP1, OTULIN, GNE, NMUR1, ZC3H14, PLEKHO2, ANKS6, RRM2, PEAR1, ZBTB39, MTMR9, TSPAN11, PRLR, CA8, CSRNP3, NECAB1, ATXN1, ZNF667, ABCC4, C11orf87, LGI2, ZNF652, DIPK2B, IRS1, COX6B2, SORBS2, HHIP, CHST1, ARIH1, MLLT6, HSBP1, MAPK8, MYO1H, AFF2, PDZD8, DPP6, STN1, RNF2, PDE4A, HOXB13, ZNF577, RAP1GAP2, ARID1B, VMA21, TNFAIP2, SYT14, PREX2, SOX5, FOXK1, MEGF6, CTCFL, GSR, SNX21, GPRC5B, GRAMD4, C3orf70, FKBP15, TMEM140, CIT, ERN1, RBM18, OPCML, CPD, CFAP68, ARMH4, THNSL2, DFFA, PCDHA10, SGTB, GALNT16, GIPC3, FRAT1, CEP97, RPL23, PLCXD3, GFER, NLGN1, ATP2B2, SLC35A5, TNPO1, CD44, DAB1, DLGAP2, KLK15, EIF1AD, CBLL1, HILPDA, ZC4H2, CTSS, PDXK, SNX30, ZNF471, CLXN, GLRA3, TMEM184A, ARMC7, PRKACB, ZEB2, PRKAA2, SLC5A8, EIF4A2, UCK1, SLC5A1, FUT9, SETX, SNTG1, DGKE, GPR158, TIMP3, MAPK9, AP2B1, H6PD, SHISA9, PSMA4, C1D, XKR4, NFAT5, TIMP2, SLC19A3, STOX2, RRAGD, ZNF99, L1TD1, HOOK3, SPECC1, TOX2, PARVA, TSPAN9, MS4A1, TFAM, VSTM2A, B3GNT5, SWAP70, NR4A2, PLA2R1, BMPR1B, ARL10, TFEC, GK5, TFAP2A, TENT5A, POGK, SAMD12, IYD, KRTAP10-9, SSH1, KLHL3, ZNF37A, PPP1R15B, ZMIZ1, PIANP, SELL, KCNK15, ERGIC2, PCDH18, EIF4E3, HHIPL1, TBC1D22A, DELE1, DBF4, CCSER1, A4GALT, NOL9, ATP11A, ANXA13, ACTMAP, ALG9, MDM4, SHOC2, TRIM25, INPP4B, PDIA4, PPM1F, LRRTM3, RNF125, CORO2A, ANKRD23, ARFGEF3, POP4, WTIP, POU2F2, TESMIN, DPPA4, FTO, PPHLN1, FCRLA, TMEM269, CEMIP2, C6orf132, HDAC4, SHOX, ARL5B, PRND, FRK, RBBP4, GRIA1, PDLIM5, SNX20, IRX2, CNTNAP2, PJA2, SLC10A7, ANKH, ZNF507, AKR1D1, ENDOV, NAA30, PRMT2, PRDM8, ZNF727, BEND6, TLR6, KCNC2, CADPS, NANP, SPATA2L, RPS6KA5, SLC6A6, DSE, CD84, CD209, GPRIN2, CSK, SRRM4, LRRC19, LRCH1, PSIP1, SH3BP5L, SV2B, DNAJB14, ST8SIA4, CREBRF, ST8SIA6, GRAMD1B, VASH1, ADAM11, FGD4, RTN4IP1, WNT9B, STX7, ZFHX4, TFCP2L1, ABCB8, SORCS1, KLHL5, VAX1, STXBP5L, GJD3, SPATS2L, ERGIC1, TMEM178B, TMEM135, GCNT1, BEND4, CPA3, KCNA6, LRRC7, IFI44L, BCLAF1, HHLA1, LSM8, GFOD1, CA12, KIF11, STIMATE, NELFB, GABRP, RASAL2, NUCKS1, PLEKHA3, GABRB2, ETS1, SNTB2, AMER2, GMPS, CAMTA1, ZNF701, C10orf53, PRDM11, PPP3CB, LCORL, PDGFD, GALNT15, ASXL3, HS6ST3, GPER1, C2CD2L, DCUN1D1, C1QTNF8, WAC, SPN, AFF3, ZHX2, PARD6B, TDG, PTPN14, UVSSA, ANKRD54, ZNF813, FSTL1, CUL3, CMTM4, MYD88, TMEM33, HYCC1, ST8SIA2, ZNF614, TMEM70, ZNF621, DPH3, NRG1, KCNMB1, DGKG, CKMT1A, THRA, MOB3B, SEC14L5, METAP1D, NACC2, DCC, FOXA1, RUNX1T1, SLFN11, SPATA18, ATP10B, TIMP4, EZH1, SLC35E1, CDH23, SLC35E3, GPR12, GFRA2, VKORC1L1, SLC2A13, PLEKHA8, ETS2, FAM199X, TIGAR, ASAH2, PTPN3, PILRA, MARK1, GABRA4, CACNA2D1, IL1RAP, ZNF737, PHTF2, CCDC6, SFXN5, TAF10, EIF4EBP1, TRAFD1, ZNF844, STON2, HAS2, ZFP41, IL18R1, S100A7A, MTF1, CYCS, C14orf132, SPRY3, DUSP8, RIPOR2, HAS3, SLC5A3, KCNV1, ZNF814, SSBP2, LIPG, ZDHHC17, CIRBP, NSD1, SEMA5B, SOD2, CD8A, ATP2B4, TGFBR3, SNX24, NCAM2, SORBS1, PNMA3, STK35, NFATC1, GUCD1, CRISP3, MED13, COL13A1, NUFIP2, GOLGA8J, AKR1C1, ZNF175, ILF3, ADA2, DBT, AGFG1, UCP3, ACTR3, PTGER3, ADH1B, LILRB2, NMNAT2, SPTBN4, CAND1, RTKN2, FBXO42, PPM1K, FZD1, GRK3, MON2, CAPZA2, MASP1, ADAMTS5, FNBP1, SREK1IP1, MYRF, ZNF519, METTL8, PCYOX1, THSD7A, TMCO1, GTF2H5, OSBPL8, GPR137C, MBL2, SMIM22, BSN, LRP10, PEX5L, SMARCA5, PRTG, TSPYL4, PPARGC1A, SLC12A5, SNX1, LPGAT1, QKI, SRARP, TRIM71, KCNQ2, ZNF268, AGBL5, ZNF605, PRKX, CREG2, C1QTNF1, SLITRK1, ZNF493, ZIC1, AK4, RFX3, ZNF451, FXR1, PTEN, OPRM1, CDH6, INHBA, RNF8, IPCEF1, TMEM215, CLDN3, ABCC5, PEG10, GUCY1A2, SLC6A15, CRIPTO, SASS6, D2HGDH, HMGA2, CD96, CLU, SEC14L1, SLFN13, NFX1, EMB, IGF2BP2, CD47, STX11, RASGRF2, GNB5, RPA1, GXYLT1, ZBTB34, APLP1, CMTM8, TRIM66, PLD1, SCIN, FOXN2, ADGRF1, RAG1, ZNF780B, MCTS1, HSPA12A, ACO1, DDHD1, MIDN, TMTC3, EPHA3, PIP4P1, TIA1, FAM124A, ERICH3, CHST11, PPP1R12B, XYLT1, CELF3, SAR1B, ADAMTS4, MRPL42, ZNF33A, KIAA1328, THAP2, SPIB, NRP2, ZFR2, PANK2, PGM2L1, LSS, RABGAP1L, ATP8A2, ULK3, TRABD2B, PMPCB, OR51E2, SLC4A4, MFAP3, PID1, CEP104, B3GAT2, ADAM23, SMLR1, CACNA2D4, NETO1, TOR1AIP2, SYT1, BRD4, KCNK3, TRDN, SLC6A2, CCDC71L, FBXO45, MEX3A, TMEM98, PATZ1, ABHD17C, TMEM51, IGF1, IKZF2, GPRIN3, PLXNA4, MKX, SLC23A2, CACNA1E, OLR1, RAB3GAP2, SETD5, FAM163A, TP73, RER1, CD109, EIF4E, ADCY6, JAZF1, ABAT, CNNM3, EFR3B, CASQ2, SAMD5, HPSE, PLD5, MAP1B, ACTR3C, NDUFA11, NCAM1, CBX7, PDE1C, MDFIC, TNS1, SMAD2, IFNAR1, HP1BP3, AKT3, KCNJ12, LANCL3, XPOT, CCL11, PDZRN4, SPCS3, KLF11, EFNA5, FOXO3, SPATA13, PGM3, ZSCAN23, DOK6, PGBD5, ABCG4, GDNF, NKX3-1, CNTNAP5, TOLLIP, CAPN5, MBP, DHRS12, GPR180, RAPGEF1, CADM1, EIF3M, GATAD2B, IL7R, ZFP14, RNF150, RALGAPB, PDE1B, LPAR3, SYNPO, SLC30A8, ARHGAP23, IL4R, DCLK1, SH3PXD2A, TXN2, HAUS3, EDF1, ANKRD33B, RPUSD2, JAM2, DDX17, INSYN2A, ATG12, ZNF662, NR4A3, ZNF287, GAB1, SELPLG, FBXO32, NIPA1, CMKLR1, SYT7, KCNJ10, GRIA4, LRPPRC, TMEM106C, SMARCA2, PTBP3, TAOK1, SENP7, SCAI, CLEC14A, ELF5, SPRED1, NTRK2, CD93, CYB561A3, ZNF322, MED22, GTPBP10, CRPPA, BZW1, EYS, TMPO, MIB1, COL4A1, CCL28, LMBR1, ZNF25, SLC5A7, SPOCK2, PANK4, SRP19, ATF7IP, SDHAF1, PCDHB4, WDR97, NDST1, CASP14, CYLD, HMGCS1, PKHD1L1, TUB, UNC5C, NSL1, CORO2B, BTAF1, PPP3R2, PHLDA1, BAG1, ECE1, LONRF2, ZNF492, ZNF680, LSM11, KLK2, LSAMP, FLRT2, OPN5, SSTR1, FAIM2, CNTN5, HS3ST3B1, MRPS33, SLCO1A2, ADO, THSD4, CADM2, CSMD3, STEAP4, KCNJ16, FREM2, ADGRG6, ZNF512B, PCDH17, ITGA2, ITGB8, TPPP, PRRC2B, TEP1, GDAP2, AGAP1, NT5DC3, LRRC15, TMEM18, PRDM16, DONSON, LOXL4, FBXO22, MKLN1, NATD1, OTUD7B, ASAH2B, CCND2, SLC5A12, PDZRN3, TACR1, RPS6KA2, MTURN, GALR1, BTN3A2, PHF24, PPP2R5E, SLA2, KCNJ6, ST6GAL2, L3MBTL3, CSTF1, HRH4, CDK1, ADAMTS18, CEP78, NEGR1, CPT1A, ST6GALNAC3, FRAT2, RBPMS, CEP63, TMEM185B, PARD3B, CLEC16A, SPIN1, KCTD10, BTBD9, PRCD, ATAD1, VSTM4, LMO4, UNC5D, TTC7B, ATG4C, SLC6A7, DYNC1LI2, LZIC, HOXB9, LDLRAD4, RFLNB, SFMBT2, IQSEC3, E2F8, CTDSP2, DENND5B, LRPAP1, CFLAR, JPT2, KIAA0040, ADAMTS17, PADI1, POLR2F, CREB5, BAIAP2, SCN7A, CKAP2L, YY1, TMEM106B, SPCS2, BTBD3, ZNF778, RAB3C, CCDC186, GPR26, AK1, BACH2, PMP2, EVPLL, SPSB1, SYT11, TMEM267, GREM1, IGF1R, SP3, CASZ1, KCNC1, KCNMB4, PGR, ELMO1, GPR85, MID1, CYP4F11, POLR3K, GATA2, UBE2J2, ST3GAL2, ADCYAP1R1, STK38L, PON2, ITSN1, B3GNT6, IKZF1, ZIC2, SCN4B, CACNA1C, RUNX2, LRP8, MYADM, TBX3, ASTN2, NUDT4, CSMD1, CSNK1G1, ACER3, COL20A1, ZNF708, HIF1AN, PSAPL1, GATA3, BBS1, STX6, SPIN3, CTHRC1, MSI2, SVIP, MECP2, LONP2, FAM216B, ZBTB20, SORCS2, PXMP4, CEP68, RAB3B, HCN1, ESR1, FAM181B, CCBE1, CLEC18A, VAT1, VPS39, RNF169, RTL6, IGFBP5, CYP1B1, GNAO1, HDAC3, PSD3, EEIG1, METTL22, FER, KCTD7, ACOX1, JRK, FYCO1, DNAJB6, MYNN, CCDC85C, SOCS7, ZNF33B, SEMA3A, HNRNPU, TMEM109, SLC1A2, SLC24A2, TCF4, MRPL19, APH1B, LYPD3, WNT7A, CACNA1I, ABCB5, SPIN4, METTL15, ATG13, CLCN3, SLC22A23, NFYB, TET1, TOX4, PGP, ENAH, RPP30, SSPN, RCC1, PREX1, FBXO36, KLF13, ZBTB46, NEUROD4, GLT1D1, KLRD1, SOAT1, PRR11, TMEM87A, GPATCH2L, UBE2G2, DCUN1D5, CCDC141, MGAT4C, VCF2, CRY2, LMLN, WDR36, STX3, SEC62, BCAT1, SPAST, VMAC, PHF21A, KPNA5, CSF1, AKAIN1, C4orf54, OSTM1, NUDT16, ZNF26, RAPGEF3, CACNG7, RCN2, REPS2, SLC39A9, LYRM7, FOSL2, TMEM74, STS, NCOR1, ABHD18, EPHA5, KDM7A, NFIX, PRKG1, RGS21, ITGB4, DESI2, CUX1, MDGA1, DENND1B, FBRSL1, KLF7, HIF3A, ZMIZ2, CDH7, MGRN1, LRFN5, TMED5, ITPK1, H2BC21, VWC2, DICER1, DCAF4L2, CALD1, TTL, MC2R, SEC14L4, SLCO2A1, RAX, CAMK2A, TRIP12, PAX5, TRIM56, CEP15, CCNT2, OPA3, ISY1, DDX6, ZNF587, CCND1, GUCY1A1, MAPK6, NALF1, ZNF805, KCNQ3, TMEM154, VWC2L, SBK1, PURB, TNFSF8, RUNX1, ST8SIA3, ANKRD44, ERO1A, DIPK2A, CLIC4, STAM, DHX33, ENPEP, NOTCH3, CSNK2A1, VAPA, INHBB, FCRL2, SGCD, NUGGC, SLC16A6, GSTCD, LFNG, UBE2D1, ZBED3, TRAF6, FMNL3, MTX3, SLC6A19, SERTM1, CEBPB, TWF1, C9orf40, CDH19, ZBTB37, HS3ST6, RAB8B, CLDN12, ERC1, CDH12, ZNF254, TBC1D24, SLC2A4, ABI2, CSNK1A1, SERTAD4, NANOG, ATMIN, CNKSR2, RPS23, TXNL1, COG3, TF, HPS3, EMC3, MAN2B2, ADGRD1, CSNK1G2, LBH, NKAIN2, ARHGAP5, USP31, FGFRL1, CFAP418, MS4A7, FCGR2C, JARID2, RIMS3, YIPF5, CARF, TIMCC, SH2B1, COG6, DCDC2, TLCD2, INF2, SLC30A7, FCGR2A, ST8SIA1, MBLAC2, ROR1, DDX31, SCN8A, BCL2, NUP205, MBD2, TCF7, SYNJ2BP, PGCKA1, GGCX, PIGS, CDH2, BAZ1B, MIPOL1, ABR, EPS15, AGO1, NEURL1B, HLF, LRRFIP2, STEAP2, FNIP2, KIDINS220, SKA1, RNF185, RAB30, CCDC150, ALG10B, DENND3, KIAA1549, DNAJC5, CMC1, ZNF248, FBXO28, SETD1B, PTAR1, CYP26A1, VPS18, SORT1, PHF19, YOD1, FAT3, ST3GAL6, LHFPL5, SKP2, VPS13B, RCN1, SLC7A2, ETV6, TRUB2, ARHGEF7, FBXL20, RC3H2, UBN1, SYT2, SRSF1, FCRL4, ZNF738, VPS53, DPYSL2, REEP3, PPP1R3E, SRD5A2, TNFRSF21, DCHS2, NOVA1, ARHGEF9, MMAA, EXOC5, GVQW3, ZNF385D, IRAK3, DNAJB12, SH3RF3, ZNF445, FGD6, EIF5AL1, ZYG11B, CDH4, FKTN, AGPAT4, RGMB, ERI1, ZNF578, MAP2, COBLL1, MICU3, PDK3, BCL11B, TIAL1, TMEM182, SMU1, CBX5, FRMD6, C9orf78, RYBP, ZNF527, KCNS2, ARMC10, ZNF534, SLC7A5, ABCD2, SLC26A2, PVR, ATG2B, HDAC5, GLP1R, SLITRK2, KCNK10, LTBP2, PHKA1, BPNT2, KIAA1958, LINGO2, PDK1, ENTPD7, ADAMTS12, SRR, CDC5L, KIAA1143, STAT5B, RIMS4, SIRT5, WDFY3, RNF212, ATP13A3, FNBP1L, SHROOM1, ABHD5, SRGAP2, MGAT3, CELF5, KCTD20, INTS6, PCSK5, VSTM2L, ERCC4, DNM3, RSPH3, CFAP91, STAU2, DPYSL5, POLR3H, MRRF, MGAT4A, SLC37A1, FMN1, ZNF208, KIF6, MLEC, ZNF365, TRAM2, KIAA1549L, UGT3A1, MAP7, CHST6, TSPAN5, RAP1GDS1, ABL2, ETNK1, PCDH15, FGF13, HES2, VAPB, LRCH3, HPGDS, STRBP, TXNL4B, POU2AF1, ITGA1, ATG101, MEI4, RELCH, RPL28, MARK4, FADS1, TLN2, ZNF831, RXRA, NHSL3, LRRC8C, ZNF423, ADAM22, KPNA6, FAM120B, NXPH3, ATP9A, NFE2L3, TUSC2, UBE2W, RET, RAB6B, TMEM64, RPL22L1, GABRB3, ZFP62, CAV2, SMPD3, DIO2, GNAI1, FSTL4, SKI, GATA4, CALN1, TBC1D28, FXN, DNAJB4, NEDD4L, USP45, KNDC1, MBD4, SLC2A3, AQP3, PRKAA1, GADL1, EGR2, KIRREL1, DYRK1A, ARRDC3, LRRC27, HTR5A, TFAP2B, VPS41, SHE, C10orf67, SHC3, ARHGAP42, HYKK, C1orf21, TTPAL, ZBTB5, MAP3K2, ZDHHC3, PYGO2, PGAP1, IPO8, WDR20, KCNMA1, FOXI2, E2F3, KPNA4, PBX1, LPP, ZWILCH, NAALADL2, ZNF658, HDAC2, C5orf63, CDK6, NOTCH2NLA, RASSF2, FYTTD1, CCDC174, RALGAPA2, SERINC5, CEP126, DLG2, NAA50, COG5, SEC63, RC3H1, TRIM22, ANKRD34C, SLC24A4, FAAP20, CTSB, NDUFV3, KBTBD11, RAPGEF6, CNPPD1, BTBD7, PLEKHA6, PCARE, ZDHHC11, BOK, TFDP2, KIF21B, SFRP1, MARCKS, CST3, PHC3, GPATCH2, RBMS3, FECH, PSME3IP1, AR, PDS5B, EBF4, ASPA, IKZF3, PTPRO, FZD4, DIDO1, CAMK1D, CRTC1, FAM131B, ZC3H12A, CYP4F3, RAP1A, ZNF431, PLPPR4, DTNA, JCAD, PLXNA1, ADAMTS6, IMPG2, TRPS1, PUS1, BMF, FAM149B1, SEMA5A, MARCHF2, SIX4, CALHM5, PANK1, NEDD9, DDA1, PCDH9, GABRG1, CNR1, MOB3A, SLC5A5, CTSC, ZBTB7A, UBXN10, ESR2, GRIN2B, DTWD1, AAK1, GPC1, BBX, AMZ1, PIAS2, TOX, RBMS2, TENM1, UTP25, FGF12, GGACT, ASXL2, SDK2, MAPK1IP1L, EGFR, PECAM1, INTS3, LRRC28, ZNF516, RBM33, GINS1, CBL, ZSCAN22, RNGTT, DZIP3, AP1G1, CPEB1, PPP1R37, TTC9, PTGIS, EEIG2, GOSR1, DSC3, ZNF280B, ABHD2, NAP1L1, CPM, CARD6, LLPH, FST, PAICS, ZNF536, KCNJ5, MAP2K6, KAT6A, FBXO3, NOTCH2, ELN, TMTC2, TTC14, SCRN1, GPR146, HRH2, PNMA5, PIP5K1C, HOXC13, CRISPLD2, MKNK2, CC2D1B, FBXL16, HAPLN1, ILRUN, VSIG10, SHISAL1, RNF133, SLC4A2, CNST, ATXN7L3B, B4GALT6, MSR1, ZBTB47, ZBTB41, CLN8, TGFBRAP1, ARHGAP31, RND3, AHRR, CCDC93, ELAVL2, ZNF678, C2orf72, MMP15, CDIP1, AZIN2, EDIL3, MTHFSD, SYNPO2, ADM2, FOXA2, IL2RA, PTPN2, ABCC9, GAS7, KYNU, ERAP1, GFRA1, SPATA6L, HS6ST1, PLA2G2F, ONECUT2, SH3TC2, GABRA2, USF3, SGIP1, SAMD4A, FOXP1, PCDH11Y, RAB18, HEG1, RAB11FIP1, XPR1, MMP25, ANKLE2, ABO, PKNOX1, GPAM, PDE3A, SPOCK1, CPNE2, GBP2, TIAM1, NSD2, LNPEP, GPR63, BMP5, LIG4, PXDN, FAM168B, TSNARE1, ZNF850, SLC6A4, PTGDR, SLC38A10, NCOA3, IQGAP3, ASAP1, CHODL, NETO2, FBXW5, ZNF704, PPP1R16B, LEP, PLCL1, LIN7C, SLC6A11, ARMC8, FOXN3, ZDBF2, ZNF827, PPM1A, CDH8, CAPZB, PSAT1, C13orf46, ACVR1C, ZNF141, EYA1, AIF1L, USB1, HECW1, CNTRL, USH2A, EPB41L4B, ANKRD36C, CYP20A1, PTCD3, HELZ, OTX2, PGRMC2, NTRK3, FBXL18, FAM133A, ONECUT1, TRAF3, SSX5, FIBIN, PI15, CEP85L, PML, SMIM12, JOSD1, EEF1AKMT2, LUZP2, TRIM9, SRBD1, CAMK4, C1QTNF7, HYCC2, UBR7, AP4S1, RAB3IP, FZD3, ATF6, GALNT5, ARSG, SOX11, TRIB1, CORIN, VEPH1, SESN3, ADCY1, GRIP2, APOL2, DAAM1, RAP2B, NDST3, ANKRD52, ASPH, XCR1, CHST3, CELF6, DSEL, PPP4R2, PTPRD, C8orf34, ITSN2, GORAB, COL11A1, ANGPT1, TLR4, ANTXR2, NECTIN1, SLC12A4, VTA1, PLCB4, OTULINL, MTUS2, NFIC, RAB9B, KNG1, CHMP4C, FAM227A, SLC25A5, PYGO1, GIPC2, LRRK1, TNRC6B, GLI2, IL6ST, PLAT, ZNF292, CIMAP3, LHX9, POU6F2, DIRAS1, DCN, MAPK8IP2, MVB12B, BMPER, C8orf82, SEMA6A, RAB22A, ASH1L, USP9X, GABBR2, HMGCLL1, CAMK2B, NDUFA10, TRIM67, MEF2D, ZDHHC21, GDAP1, NUCLEOLIN, MAML3, EPM2AIP1, MPHOSPH9, LRP1B, ACTN2, LAIR1, TBC1D2B, CTRC, ZNF264, PIK3IP1, KSR2, SFTPA1, C1orf115, BCL7A, GNL3L, HNF4G, RPRM, SCAMP4, CTDP1, AP5B1, FITM2, PRKAR2A, VGLL3, MTSS1, FGB, ADRB1, THAP1, CCSAP, MED28, CORO1C, DNAJC18, PTPN21, CD1C, ATCAY, PLAG1, CCNB1, TAPBP, PCDH7, P2RY2, CHRM3, EMP2, GALNT6, DCP2, KCNN3, KCND2, FCGR3A, TMTC1, SV2C, SHB, POLH, SCARB1, IGSF11, PCDHA9, PPP2R5C, NHLRC2, POU2F1, PALM2AKAP2, FAM53A, TULP4, NCBP3, BRINP2, RIC3, UCK2, MSRB3, SCML4, ZNF398, C11orf21, AP5M1, NCOR2, TOM1L2, GABRE, WASHC1, ITPRIPL2, KLHDC1, FRMD3, ZDHHC14, TMEM132B, TRMT9B, PTPRT, PTPN18, ZC3H12C, MXD1, SLC35F3, CEP57L1, SLC9A8, DPF3, GRB10, AGO2, DBNL, CLMN, TIFAB, CDC27, DDI2, RO60, RSPO2, LDLRAD3, KCTD17, SCLT1, ZNF84, TNFRSF11A, CBX6, CCDC57, CTC1, SYT16, KLHL4, GPD1L
